Paper: PMC6295563
Source: Rummagene, which extracts columns of genes from supplementary tables. Genes are given as human symbols even where the study used another organism, and not in the table's order.

Column: Table_6.XLS-IPA-Unnamed_3
Caption: pathways involved in TGF-β1-regulated methylation, the methylated DE-genes were analyzed by IPA (Supplementary Table **S6**)  The canonical pathway by IPA analysis of differently expressed genes with DNA methylation  Click here for additional data file
Genes (13): PRMT3, SMARCC1, ADAM12, GAPDH, COL4A1, VPS9D1, NOTCH1, ADRA1D, TUBB6, HADHA, SFRP4, AFDN, HSPA12A
